Paper: PMC13589504
Source: Rummagene, which extracts columns of genes from supplementary tables. Genes are given as human symbols even where the study used another organism, and not in the table's order.

Column: mmc2.xlsx-Sheet1-Unnamed_0
Genes (56): CFTR PMEPA1 LCN2 CFI TLR2 RRAS ALPL ABCG1 C5AR2 SORT1 S1PR1 PECAM1 EFNA5 DRD5 KCNA10 CNTN6 LDLRAD1 RAB44 APOL5 PTP4A2 TNFRSF10C PAFAH2 IFITM2 HYAL2 CIDEB CEACAM5 SYDE1 C8B C8A SCGB1A1 DPEP2 MCOLN1 CEACAM8 EFNA1 TNFRSF21 STMND1 PON2 LRP10 RGS7BP SLC4A1 SSTR1 CETP MSN CXCL16 TRAPPC3 LRPAP1 PLN ARL3 TFPI ORM2 ADRB2 CYB5R3 OPN3 ARMC3 ORM1 AKT1

Column: mmc6.xlsx-intersection_of_changed_genes-GeneSymbol
Genes (1852): CCL28 C1QTNF1 FCHSD1 GM2A GKAP1 SNTB2 TMEM63B KDM6B SERTAD4 ZNRF3 ZBTB44 AAK1 PCYT2 CTSD TPX2 SLC38A7 PTMA DOK3 E2F8 NFYA SLAIN1 ISG20 MFSD11 CD99 CX3CL1 PXYLP1 ASTN2 ZDHHC20 PPP1R12A ZNF718 KLC2 H2AX UBE2T ATP6V1D POLR1B SMARCA4 PPP1R3C IFIT1 RAB29 DHRS3 ARHGEF9 B4GALNT4 RAB5A EDNRA SLC36A1 ADAMTS1 TIPIN PTK2B RNF166 TOR3A LYSET DPM2 HABP4 TPGS2 PRTFDC1 KIF1C FAT3 DUSP10 GEM ACTN4 HES2 PLEKHA3 NBL1 ZFYVE1 LRRC45 TMEM50A ARHGAP19 UAP1L1 SRRT PAAF1 MORC4 SCD5 AACS MAPKAP1 STT3B KYAT3 SCML1 GUCD1 TNIP1 RAD1 STX6 SMURF2 XKR8 BLTP3A FAABTP IFIT2 SOAT1 PIP4K2C NEK7 ACTR10 SYT15 LYRM7 CRIPT SLC37A4 CDA ZNF658 SYS1 RABL6 HDGF ZNF540 RBL1 ARFGAP1 RAB18 SERPINB7 IGFBP4 ZNHIT1 SPA17 EPHX1 TP53INP1 ELF1 SIRT2 ZNF263 CEP70 UBL7 CTPS1 PRSS3 TXNRD1 SFXN4 SLC35G2 GLRX OGFRL1 SMAD1 ME1 IDH2 LZTS3 TRIM6 TFAP2A CD82 GPRC5A SPAG9 PTPA DPYD DCK TLCD4 GDPD5 C5 CFAP251 SLC16A7 NEU3 CH25H ZNF160 ZBTB37 FBXO30 NUDCD1 NDRG1 RHOBTB3 GLB1 KAT2A HS6ST1 IFIT3 FOXQ1 TMEM223 ME2 ABCF3 ABI2 GFPT2 SERINC5 IER3 SEMA6B MAP2K7 PDCD1LG2 TRIP13 TGIF2 ASB6 EFTUD2 NAA40 LAYN BRD9 ARPP19 HCFC1R1 TMEM219 PNMA8A XPOT GDF11 NUP155 ZC3H12A SRP68 VGLL3 SLC39A1 CFAP119 PITX2 GALK2 VCF1 ACSS2 TSPAN31 CD22 ZNF420 PYCR1 DEPDC1 LIMK1 IL24 SLFN5 AREG TMEM170B PSPH CPA4 MYEF2 WDR19 GAS2L1 LPIN1 FHL1 KHDC1 APH1B TMPRSS2 ADGRL2 DHX40 HSD11B1 LETMD1 OSBPL2 TNC YTHDF3 POFUT1 ZNF165 CCDC85C CNST VAT1 POLDIP2 MTHFD1L APP CALD1 RALGAPA2 PLEKHG4B ZNF121 SPHK1 IDI1 ZNF251 ABCB10 ZNF85 PISD GAA CANX TMEM171 NUDT14 TES H2AZ2 ABCC3 CSF1R KIF22 SLC19A2 SMC2 NUCKS1 TRDMT1 RBPJ STAC LIMK2 TNFSF15 PRPF19 HINFP COA8 SWT1 CDC27 SS18L1 GCC1 CHKA PLEKHB2 ZFP36 SPARC TBL1X DIAPH3 TK1 LIMCH1 FBXO28 VMP1 ARL5B PCLAF NUDT13 MKNK2 THBD ZNF682 OAS1 PTTG1IP MARVELD1 RECQL4 JUN TYMS CASP4 RIOK1 PFKP FBXO45 ARPC5 ATP6V1B2 DAZAP1 SFR1 KRT7 EGLN3 BCL2L13 STAG1 FBXL20 UBE2W GPATCH3 PTK6 PARP12 HSPA12A GLMP MAD2L1 EXOSC10 G3BP2 RNF20 UGCG SMIM30 BARD1 CTSS TTLL11 MFN1 CTSL RASSF5 ADNP2 SSX2IP EXOSC9 TMEM71 BCL2L12 COL6A3 ARL6IP1 BAMBI JMY CKAP2 RFTN1 ERRFI1 SGSH ASB9 POLDIP3 COQ10B ELAPOR1 CPPED1 ZNF674 CHRNA5 PPP1R7 PEG10 TOMM40L PSPC1 ATG12 FDXR CAB39L GLS UBXN6 PPP1R1C DPP4 SHOC2 SH3KBP1 RNF19B B3GNT2 EFL1 SPDL1 PLPP3 SQOR VKORC1L1 KLF4 BBC3 TLR2 KCTD1 ZBTB32 TTK ZNF182 NCK1 KAZN DOT1L ASAP3 C4orf46 EHD1 PIMREG PRMT2 NIPSNAP1 FAM234B PRC1 PHF6 DAP CDCA2 ZNF738 NQO1 QTMAN TMEM225B PLK1 DDX60 FAM193B SDC4 S100A3 IRS2 STEAP1 PPP1R26 FSTL3 MDFIC GPR87 PAX8 SDAD1 CCR3 WASHC2C MR1 ABCC9 PATZ1 GNA11 CSF3 INSIG1 GPR180 FZD7 LTBP3 SCN5A TAB1 GALNT2 DLG3 CKAP4 IL11 NHSL1 ALDH2 INPP1 FITM2 C6orf120 TMEM50B CCND1 HADHA PAK6 C6orf141 PTGS2 WDR5 CXXC5 CCNB2 CELSR2 NDE1 EML4 DEPDC1B MYADM PC PUDP ADAM19 B3GNT3 CCSAP DSE IPO11 UBASH3B BCLAF1 FANCC ALOX5 VEGFC BTBD2 GFPT1 ASB2 THBS3 ZWILCH ODF2 CENPO POT1 PPM1F ATP2B1 SERTAD2 C1S TEAD4 TMEM127 SERPINH1 S100A2 CEP55 SNAP25 E2F2 CCDC146 CD151 CHPF2 FBXO3 LPCAT1 SYTL2 SDC2 KIF2C PEA15 PRKCI JARID2 PHF11 SEMA3C HERC6 ACTR1A ROBO4 CIRBP DYRK1B ZNF546 FST SAV1 ZNF529 CTSO SERF2 KDM4D TP53RK ZNF100 SUPT16H S100A11 TSC22D2 WLS WDR47 FAH SLC25A13 ZFP36L2 PAK4 SLC39A13 TRIB1 ORMDL3 DBF4 NDUFS1 TPP1 FERMT3 ATP2C1 MLYCD CHTF18 KLF3 KIF11 CD163L1 SPATA13 GBP3 TP53BP2 MTX3 XDH CDKL5 BAK1 CARS2 CCDC74A GAS2L3 SSR1 DYNLT2B RHOT1 ZNF442 LTBR GNE GPX8 DENND4A PCED1A XRCC2 CDC42EP3 RAB27B KPNA2 PRKAR2B GXYLT1 RTKN2 MCCC1 LPXN OTUD5 TMT1A ERAP2 MIMS2 VEZT KIAA1217 PLEKHF1 SGPP1 CRYZ KNTC1 CNOT12 RMC1 AP1S2 LIPH DAB2IP HECA TCAF1 IL1B ZNF45 URB2 NGFR TCN2 FBF1 NSDHL SH2B3 STEAP3 MYD88 ISG15 THOP1 ZFAND2A TCF3 FBN1 KIF18B TUBA1B SPRY2 RCCD1 TIMP3 GLTP ACSS3 HIF1A TFPI IQCJ-SCHIP1 GLI2 TOMM70 SHCBP1 KNSTRN LYN PASK ACBD7 PFKFB4 CASP1 MICA ATAD2 RAP1A NOXA1 GRK6 DBF4B SIX5 ZBTB12 TMED4 GDF5 RAP2A LCP1 PDE7B CRADD TUBE1 DUSP3 LMBRD1 ANKRD49 ING4 DHX30 MAP3K5 CXCL1 MLLT11 SMPD3 CITED2 TAGLN ALDH3B1 ROR1 NUDT9 EZH1 CAPN11 ZNF107 RGS3 DAAM1 PIP4P2 PRKCE PKIA MESP1 HACD2 DHX15 ARL6IP6 ARHGAP11A AMMECR1 ABCA1 IFFO2 PAGR1 COPRS SCARF2 TINAGL1 DEK OTULINL APBA2 SNX30 VPS26C AURKA IMPDH2 NCAPG PPP1R9B TBCEL HECTD3 GNPDA1 TBC1D10B RBM24 STAT4 STC1 TFDP1 LIG1 RFC3 FOXM1 TMEM209 EPHB3 SCN3A EEIG2 GTPBP3 FBXO5 BACE1 IL31RA NEU1 PFKM PBDC1 HDHD3 COLGALT1 ZFP36L1 TRERF1 TPK1 ACSL4 PTTG1 DCAF1 ZBTB18 PDE2A SPRING1 ANXA7 RTN2 RRAGC LETM2 TAP2 PLEKHG7 EZH2 DDX42 RNF103 G0S2 F2RL1 LZTFL1 PPP1CC FAM171A1 ETS1 KIAA0930 RCSD1 CKAP5 LYPD6B RIOX1 DTL NR4A2 EIF2S3 PDE4D IFITM1 DNAJB1 FSCN1 PLAT OSBPL1A TTC13 ANGPTL4 NCEH1 SORT1 LUC7L2 TSPYL2 PEX19 LGMN MGAT4B SOX12 LAMB3 TINF2 ZNRF1 SUN3 RRM2 PTGES3L-AARSD1 EAPP HDAC4 GABARAP POLH MACO1 ATP9B LRRC61 BCAT1 EBF4 BAG3 ZNF316 ERLIN1 MAP3K13 PAM ZNF43 BRI3 MUSK PTPRJ SEMA6C LMNB2 TBC1D10A PNRC1 NKX3-2 HADHB SERINC3 C20orf204 BPHL SP100 HIBCH ADD3 DUSP7 FAM219A ARAP1 C9orf72 FANCG GRPR ARC SMARCD2 RGS20 GTF2A1 BUB1B HDGFL3 TRIM39 ASXL1 TSPAN5 EFHD2 CREB3L1 CAPN2 RBM18 CLCN4 SUDS3 MBD5 FOXP4 NR3C2 ATP6V0E2 SNAP23 SENP1 ACVR1B ZNF488 UNC13A WSB1 FSTL1 KRT81 ZNF33A NFKBIB DDAH1 IL23A TMEM102 C3AR1 AMOTL2 CEBPD THEM6 TENT4A MAL2 ZZZ3 GPR161 CIP2A YIF1A S100A5 ZNF114 BLVRA AJUBA HEXB CDKN1A AZIN1 PTBP3 CCHCR1 NCAPH RAB3IL1 FAM131A CDK16 FRAS1 GNB1 MTMR6 HS2ST1 COL16A1 IL1R1 GTSE1 FTL PDE7A CYBRD1 CRAT UBE2D1 ZDHHC23 LMO7 SLC15A1 COL4A1 STX3 CDCA7L LHX4 MAPK13 PRPF4 MYO16 OSBPL3 MATCAP2 ID1 ZNF302 CHST14 CCDC22 SLC66A1 RFC5 OLFML3 PMAIP1 PLEKHM1 DDX41 ADCY6 ALG10 PRDM4 MED12L HSDL2 MBTPS2 TMEM123 APOL6 NR4A3 CORO1C RSAD2 ACSF3 LHFPL2 PAICS ALCAM FERMT1 ARVCF TTPA RASGRF1 MMP14 NLGN2 WWC2 SLC12A2 OSGIN1 VPS41 SP140 FOXO4 GPD2 POLR2D ATP6V1E1 EMC3 YKT6 PLD3 ASAH1 MYO19 PSAT1 RGS14 MRPL15 PRMT6 UBE3D ARMCX1 ACADVL PNMA1 AK9 CACFD1 FHOD3 AHCY ABRACL S1PR5 FAM217B CAP1 FBXO27 BLOC1S3 KLHL23 TENM3 VPS35L KLHL15 AIFM2 BDNF HP1BP3 CDNF MICOS13 SMIM29 PNN FOXO6 MYO5C APOBEC3B PTGER4 SCN9A ARHGEF35 HSCB PTK7 RALA M6PR MOB1A TWSG1 MLKL IFI16 MARCHF8 C19orf12 ATP6V0D2 CTSH PRKCH FZD2 FARS2 SETD1A CACNA2D1 CDAN1 HDAC5 SLC26A7 GNA13 KIF23 HIP1 UQCC1 HLA-DRA ELOA LY96 PAPSS2 BCAM ETV3 S100PBP KIF20A SFN TELO2 LAMP2 GPR137C PDP1 MAP7D3 PRKCA CHURC1 TUBA1A TRAPPC2B AKR1C1 PAQR8 AXL CENPC SNX9 KDM1A ZNF519 ZDHHC7 FZD4 BSDC1 RALB TBC1D31 SLC37A3 PCMTD2 SOD2 CST4 ENC1 ZNF827 SLC1A5 POLD4 SLC39A9 PPP6R3 EXOC6 RRP1B BIRC3 EPHA2 SLC46A3 HDAC9 DENND6B GOLGA4 EEIG1 EFNB2 EDEM1 PTPRR CYP27A1 UMAD1 ZBTB5 H4C8 PHGDH SRSF4 LEF1 OAS2 IL1A PGPEP1 TRAF6 ICA1L EFHD1 DDHD1 SPRYD3 KYNU NOLC1 NRG2 SOD3 POM121C VRK2 TMEM144 TBKBP1 MIGA1 FAM53B HNRNPA0 F11R BRSK1 SLC27A4 ZNF92 NUDT6 KITLG TEDC1 SLC25A15 FANCD2 EVI2A CCNB1 QPCT NIPA1 ZBTB43 INPP5F TCEAL4 HPS1 PTPN9 AOPEP B4GALT1 ADK LARP4B CREBRF SEMA4D VEPH1 CEMIP NMRAL1 HNRNPA3 ETV5 KIF4A TRMT1 ZNF660 TP53INP2 MITF ACTMAP SACK1D IER2 SLC17A5 CC2D1B TCTA LHPP CIAPIN1 WASL OPTN ZNHIT6 YY1 VCAN MFSD12 NDFIP2 RANBP3 ACOXL KLHL24 KCNQ4 HLA-E RPS6KA5 VPS11 UQCC4 SLC2A1 RTL5 ELK3 LIG4 SUSD3 DUSP1 ICAM5 B4GALT6 SLCO4A1 GBP1 PBK GPC1 ATP8B3 DHX9 CC2D2A NUB1 GJA3 FAHD1 DCAF17 PPP1R15A CD276 STX12 VWA2 SKA2 ITGA5 GPR37 SMAD6 CARNMT1 PIM1 NFE2L1 MIMS1 CCDC190 IFI27L2 MAZ RTTN ZNF17 PUS3 NHS ZFP28 THBS1 MCRIP1 WIPI1 FAM20B ZNF367 IFITM3 CASK APOE FAM76A P3H1 SLC37A2 ZNF350 MUL1 HYOU1 PI4K2A F2R RRAGD MAP4K4 GTF2H1 BNIP3L ARHGAP30 FOXK2 BICD1 RBBP8 AKT3 CALHM5 HSPA4L MCM10 MBOAT1 UBE2L6 KCNN4 ZMYM2 CDCA8 ZC3HAV1 GNPTG MYEOV BRD8 GK MSH6 LAMTOR4 RAD21 PLCG2 CEBPB ZNF473 VANGL1 ZNF318 LRFN4 PAWR HLA-DPA1 PRIM1 TACC2 SLC13A3 GOLGA7B SPTLC3 KCNQ5 GOLIM4 CSE1L PIGA ARG2 STAP2 GYG2 C1orf226 GANAB SLITRK5 PRLR CDC25B GPX3 PNPLA7 SLC36A4 RAB2A PLEKHA7 SCO1 STAU2 TMEM33 UHRF1 SP4 ADGRF1 MAPK9 COL17A1 IRF2BP1 CA2 S100A10 BMP4 WASHC2A TSPAN9 CAPN1 QTGAL ADAMTS9 SMOX RASGRP3 PDLIM7 SLC5A11 EIF2S3B ICAM2 CDON KCTD5 MAMDC4 TMEM44 FBXO10 CLCN7 MTA1 CKB VGLL4 SLC16A3 OS9 WBP11 EPOR ZNF584 NXN SNX2 ZDHHC3 FAM135A LDHA ARHGAP45 WASHC3 HMGCS1 ZDHHC9 AIRIM TRIM47 SPIN4 UFL1 TMEM229B ABHD6 NCF2 SERPINB9 R3HCC1L CACUL1 RGS17 RNF103-CHMP3 CDKN2D ACSF2 FBXO32 MFSD1 OTUD1 TMEM158 PKDCC TRAM1 TUBB2A KRTAP2-3 STARD4 TMEM107 CLU EGF TMX3 ORAI3 SGCB CDH24 MAP3K3 SFXN1 CTNNAL1 KIF9 SERPINA1 GGT1 C2CD3 FUS XPC LRRC8B TSC22D1 TAFA2 MXD1 AHI1 RACGAP1 TMEM138 TOP2A TAF9B HTR1D LRRC57 PDE8A ZNF836 ZBTB17 PIP5K1A DCUN1D3 NRG1 CPQ HMGCR DHPS PODXL JUND IFI44 TUB CHRNB1 ACADM HDAC7 GLUL MAP3K14 CSPG4 ATL3 TMEM87A RASSF3 NSMAF COX15 CCDC80 SEPTIN11 TRIM38 IL1RN USB1 BICD2 PCYT1A SLC30A1 SLC38A6 CAMK2G DPM3 CNTROB TIPE1 SAMD9 PPP1R18 SPRY1 KIF5B TJP3 ZFAND3 SLC44A2 BIK CNNM3 ICAM1 MSL1 ABCA10 PABPC1L ANXA8 NEK2 BST2 G2E3 PPARGC1A LAMP1 SUZ12 CCAR2 CTU1 AKAP5 ATF3 PLEKHH3 UBA7 CTSB NEDD1 OASL GPR153 CYLD SLC1A4 DCLRE1B ESPL1 EIF4H VSIG2 CYB5R1 REEP5 STING1 SPIN2B CMTM4 BTG1 VMA22 UNC50 FDFT1 ZNF273 ATP2A2 MEST EFNA1 MAPK8IP1 HYLS1 CAVIN2 GMCL1 CGGBP1 HTATIP2 EEF1A2 ACOT2 SEMA3B CLSTN1 ERCC2 BLOC1S6 TRAF2 CST3 CCN3 NCKIPSD DZIP1L AGFG2 AP5Z1 USP40 SLC7A2 LRP3 FAM222B FANCI UACA GBP2 ELFN2 NR2F2 ALPP SLC66A3 DYNLT3 RNPS1 CERK ALDH18A1 TMEM60 FAM107B WFDC3 CLDN11 RP2 OAF MEGF6 FRA10AC1 TDRD7 MYCT1 EPS15 DUSP4 CDK19 SEC24D GUSB MAP3K15 TMEM109 FCHO2 COA3 CEP85 RNF115 PARP16 PHF7 GYS1 TRIM54 NIN TNFRSF9 HOXB9 SAT1 ATP6V1C1 ZNF431 CYTH4 CEP192 TOR1AIP1 RGS12 TRANK1 MTG1 CYB5A MGST2 ZNF267 PSAP SCG5 CBLB PPP6R2 KDM2B RXRB SHOC1 ZNF184 PLB1 UBXN2B RAD23A UBE2C ERN1 RAB31 B3GALNT2 XBP1 SUMF2 HS1BP3 NABP1 ITGB3 HFE HERC5 TDP1 DDX60L DLGAP5 SCUBE3 KLF13 IL6R PROS1 CEP41 PIK3R3 MYC HIPK1 SLC38A4 ELAPOR2 SORBS2 NRBP1 UCP2 CPNE8 HIRIP3 LASP1 BNIP3 HPSE ARHGEF26 CAND1 GPNMB GNG12 TGFBR1 HNRNPA1L3 CDC20 RNF19A RNLS BRI3BP ACTR1B SIPA1 C3orf18 PGM3 CAMK1D APBA1 RFWD3 SCML2 TMEM135 SLC25A37 TPM4 FAM241A ZNF544 BCAT2 BASP1 METTL2B TTL CCRL2 DLAT S100A16 OSR1 NUP58 ZSWIM9 TAPT1 TMEM200B CCDC82 NUF2 DNER IFIH1 SGO2 PLEKHF2 FBLIM1 PLEKHA2 LMO4 KNL1 UNC93B1 COMT TAGLN3 RNASEK WDR45 PDGFRB LIF LTBP1 ZNF438 ENPP1 ORMDL2 NUP50 GCLC ADAM8 CPEB4 LTK CCDC15 SLFN13 CEP97 PPP2R5B EMP1 R3HDM2 TCF19 PSORS1C1 ABCC1 AGK ADGRE5 CSF2 SUV39H2 RETREG2 AHR MCM6 CEBPG OTUB2 DMKN MPV17 SMIM3 MASTL MLH1 MAP3K12 RFC1 DGKI ABCB9 PTGES CRBN PANX2 MEX3D STIL SEPHS1 MYL9 PRR3 CDK14 TMEM129 MAP3K7CL PAQR3 PPP5C EREG AP1AR NUPR1 TSC22D4 MALT1 NFKBIZ TRMT61A USP13 SH3GLB1 SMC6 KCNIP3 LCLAT1 ENPP4 DCAF15 RNF170 IGFN1 B4GALT2 ARTN RUFY1 TRAM2 IL6 TCOF1 MATN2 CENPL MAPKAPK3 ATL2 MAD1L1 MMP1 AP1M1 ECM1 ZCCHC24 HJURP MINPP1 LBH SPAG5 DPP3 OIP5 WDR5B MEAK7 ST3GAL6 EFR3B GRB10 LRP12 AMER1 SCP2 CPNE5 ST6GALNAC2 ECSCR NHLRC2 TMEM9 MMP3 TEDC2 CFAP45 B2M PLIN2 VPS33A TRAPPC1 PRUNE1 XYLT2 CCN2 SLC41A2 WIPI2 MAP2K3 AOX1 TUBB4B SERPINF2 PHF13 NCBP1 CCNL1 CHML ADTRP NEIL3 TMPO TTC27 FBXL15 RBMXL1 TENT5A SHROOM1 HCN4 PCMTD1 SRSF5 CFAP418 P4HB MT-ND6 MARCHF9 PARP3 SNAI2 ANXA4 PLAU GRN SCD CLIC4 ALS2 SC5D ALDH7A1 TMEM115 LSM14A RETREG3 ZHX2 CHEK2 KIF18A CCDC85B RPS6KC1 DCPS RAD18 PPME1 PLS1 ID3 RAD54B GPSM2 SIMC1 ARL6 TFAM TRIM3 SIX4 SNX12 SNN DHRS7 NET1 SLC71A2 CDC14A NME3 PHETA1 LMNB1 NR1H2 RMND1 LCN2 PHF19 MYBL1 HAUS1 TEC OCIAD2 VAC14 RHOB ELOVL5 ATL1 SPOPL BMF SERF1B NUP210 NOL4L NEURL1B SLC22A3 PKIB PRKCD CENPN TRIQK MCMBP PON2 C17orf67 CPOX CEP20 TPD52L2 FEZF1 DDIT3 CXCL8 CRACR2B BCOR NUAK1 PARP1 PALS1 RAET1L PABIR2 CXCL2 TMEM218 GPR137B ELOVL7 SNCG ESRRA ADAMTS15 TMEM59 RBBP4 LONRF1 CBX5 SASS6 NAMPT OSTM1 AURKB UTP4 TFPI2 MSMO1 THOC5 SLC25A10 C6orf47 SUN2 ETS2 CDK1 RIPK1 BHLHE40 CCDC106 PNPT1 DSCC1 ICMT PANK4 SVEP1 ACSL5 ANLN CTTN RCC2 GNAQ PBXIP1 NEK1 WWC3 FGF5 STXBP3 UBAP1 CD74 ZNF622 EDRF1 CDCA3 CLOCK IRAK2 SYPL2 MIDN IL13RA1 CTSA TTC21B FLOT1 ERCC6L P3H4 BPNT2 SMAD9 HYAL3 PIGS RBMS2 CALB2 ADAP2 HMGA2 NMU FTO RHOD TASOR QNG1 ZNF90 HK1 CRIM1 GJA1 MINDY3 MAD2L1BP IGFBPL1 CCDC3 DDIT4 ARSB RDX C1orf56 VNN1 CPT1C AIM2 ARHGEF17 MBOAT2 ZNF714 MATN3 TBC1D1 ZNF652 IRAK1BP1 TRIB3 TSPAN33 STAT6 RIT1 CPEB3 MTA2 STRIP2 GSTCD CCDC69 UNG VSIG10 TRPC3 MGST1 CFAP54 RDH10 ZNF180 C1QL1 IL7R
